Paper: PMC9445000
Gene lists read by software from the paper's tables and supplementary files (Rummagene). Names were converted to human gene symbols, whatever the organism studied; row order is not kept.

Column: 41598_2022_18926_MOESM9_ESM.xlsx-Sheet1-Gene
Caption: databases were the potential target sites for protein modification (Fig. 1A; Suppl. Tables 1, **2**)  Supplementary Information 9
Genes (376): ABCA13, ABI3BP, ABLIM3, ACACB, ACBD4, ACYP2, ADGRE3, AEBP1, AKAP11, ALDH1L1, ALDH3B2, ALDH7A1, ALPP, AP1S3, AP4M1, AP4S1, APOH, ARMC9, ARRB1, ASAH1, ASB16, ATAD2, ATAD3B, ATF7IP, ATXN7, AVPI1, AZIN1, BBS9, BECN1, BIN1, BLCAP, BSCL2, BTBD1, C16orf86, C19orf25, C1QL1, C22orf39, C2CD2, C3AR1, CADPS, CALM2, CAMKK2, CCDC40, CCNDBP1, CCNI, CD6, CDH12, CEACAM5, CENPK, CEP192, CEP290, CEP295, CFH, CHD3, CIITA, CIZ1, CLCN3, CLEC4C, CLSPN, COG3, COPA, COQ2, COQ8B, CPPED1, CRB2, CREB1, CREBRF, CSAD, CSE1L, CTSB, CYFIP2, DEPDC5, DFFB, DGKA, DHDDS, DHX38, DLG5, DNAAF10, DNAH12, DNAH2, DNAH6, DNAI1, DNHD1, DNTTIP1, DYNC1H1, EEF1AKMT2, EFHC1, EGFR, EIF2S3B, EIF4E, ELP4, EMC3, EMILIN2, ERMARD, ERP44, ESAM, FAH, FAM120A, FAM120B, FAM193A, FASN, FHIP2B, FIS1, FKBP15, FLNA, FLNB, FN1, FOXRED2, FRMD3, FRRS1, G6PC3, GABRA3, GADL1, GALNT18, GANAB, GBGT1, GEMIN6, GFOD2, GLI1, GM2A, GNPTG, GP2, GPBP1L1, GPN2, GRIA2, GRIA3, GRIK1, GRIK2, GRWD1, GSK3B, GSTM5, HEXA, HIVEP1, HLA-G, HLTF, HMCN1, HSD11B1L, HTR4, IFI30, IGFBP3, IGFBP7, IL12RB1, IL16, INHBA, ITIH3, IVNS1ABP, KCNA1, KCNMA1, KCNQ5, KDM2B, KDM5B, KIF13A, KIF1A, KIF1B, KIF20B, KIF4B, KLHL2, LCN15, LGALS8, LHCGR, LMAN2, LRRC37A, LRRC37A2, LRRD1, LSG1, LYPD1, MACF1, MAGEB10, MANBA, MAP3K1, MAP4K4, MCF2L2, MDM2, MED21, MEGF10, MEI1, METTL6, MEX3B, MGRN1, MIGA1, MINDY1, MKRN1, MLF1, MNMIP1, MON1A, MOV10, MPP1, MRNIP, MROH7, MRPL30, MRPS15, MUC16, MVK, MYH14, MYO1C, MYO5A, MYO9A, NARF, NBPF1, NCSTN, NEIL1, NHERF4, NKIRAS2, NLRC5, NLRP4, NMNAT1, NOP14, NOP2, NOP53, NSMCE4A, NUP42, ODF2, OLR1, OS9, OSTC, PALM2AKAP2, PATJ, PGM1, PIGH, POTEI, PPIL3, PPM1K, PRKCSH, PRMT7, PROM2, PROSER3, PTPRN2, QPRT, RAD23A, RARA, RBM4, RETNLB, RHOA, RIC3, RNF207, RNF220, RPL14, RPL37, RPS2, RSU1, RUFY1, S100P, SDE2, SDHD, SEC22A, SEC24B, SF3A3, SF3B2, SH3BGR, SH3TC1, SIMC1, SIPA1L1, SLC12A8, SLC19A3, SLC22A8, SLC25A45, SLC26A2, SLC30A5, SLC30A6, SLC35A3, SLC35B1, SLC36A4, SLC39A11, SLC4A1AP, SLC4A8, SLC52A1, SLCO4C1, SMARCA1, SMYD4, SNX14, SNX21, SNX29, SORBS1, SOX13, SPSB3, SRP9, SS18L1, SSR4, STEEP1, STRN4, STYXL1, SYNE1, SYT14, SYTL1, SYTL4, TAF1L, TANC1, TBC1D23, TCEAL1, TCEANC2, THOC1, TIMM23B, TLE2, TLE3, TMEM130, TMEM14B, TMEM192, TMEM230, TMEM263, TMEM67, TNFRSF10C, TOMM40, TOP6BL, TPRKB, TRIM46, TRMT2B, TRO, TROAP, TRPV3, TSLIG3C, TTLL3, TTLL7, TUBA1A, TUBGCP2, UBA1, UBA3, UBE2D2, UBE2J2, UBR4, USHBP1, USP4, USP47, UTP14C, UTY, VKORC1, VPS13D, VPS36, VPS41, VPS53, VPS54, WASHC4, WDPCP, WDR35, WDR97, WFDC8, XPO6, XYLB, ZBED6, ZBP1, ZBTB44, ZBTB49, ZCCHC10, ZFPL1, ZFYVE16, ZKSCAN5, ZMYM1, ZNF154, ZNF169, ZNF233, ZNF28, ZNF285, ZNF3, ZNF417, ZNF419, ZNF431, ZNF468, ZNF506, ZNF551, ZNF555, ZNF585A, ZNF587, ZNF587B, ZNF600, ZNF623, ZNF669, ZNF696, ZNF70, ZNF714, ZNF790, ZNF793, ZNF814, ZNF83, ZNF843, ZNF91, ZNF93, ZSCAN31

Column: 41598_2022_18926_MOESM10_ESM.xlsx-Sheet1-Gene
Caption: the potential target sites for protein modification (Fig. 1A; Suppl. Tables 1, 2 and **3**)  Supplementary Information 10
Genes (526): ABL1, ACKR1, ACRBP, ACTN4, ADAM33, ADAMTS1, ADAMTS10, ADAMTSL4, ADCY4, ADCY9, ADGRA2, ADGRE2, ADGRG3, ADO, ADPGK, AEBP1, AFMID, AHCTF1, AHNAK2, AKAP6, ALPK3, AMDHD2, AMIGO3, ANKLE2, APC2, ARAP1, ARGLU1, ARHGAP22, ARHGAP23, ARHGAP30, ARHGAP39, ARHGEF1, ARHGEF4, ARID3B, ARL6IP4, ARMCX2, ARMCX3, ARPC4-TTLL3, ARSD, ASIC1, ASIC4, ASNS, ASPSCR1, ATAD3B, ATG2A, AZIN1, BABAM1, BCAR1, BEST1, BLCAP, BSG, BTNL9, C1QL1, C1RL, C2CD4D, CACNA1B, CACNA1D, CACNA1G, CACNG8, CADPS, CARD19, CARNS1, CASKIN2, CBLL1, CBLN3, CBR4, CBX7, CBX8, CCDC120, CCDC15, CCDC24, CCDC71L, CCDC9B, CCM2, CCNI, CCR3, CCRL2, CD6, CDH22, CDK13, CFAP410, CHRDL2, CIC, CINP, CIROZ, CLCNKA, CLDN9, CNNM1, COG3, COL8A2, COL9A1, COPA, CPSF6, CRB2, CRELD1, CRKL, CROCC, CRYBG2, CSF2RB, CSPG4, CSRNP1, CTBP2, CTDNEP1, CWF19L1, CX3CL1, CYBB, CYBC1, CYFIP2, CYP46A1, CYP4V2, DACT3, DBNDD2, DCAF16, DDN, DENND4B, DEPP1, DGKD, DGKZ, DISP1, DLG5, DMPK, DNAAF1, DNAI1, DNASE2, DNTTIP1, DPH2, DTYMK, DUOXA1, DUT, EGFL7, EHBP1L1, EIF4G3, ELF4, ELP2, EMILIN2, ENTPD8, EPN1, EPS8L2, ERF, ESAM, ESPN, ESRRA, ESYT2, EZHIP, FAM131C, FAM167B, FAM53C, FBF1, FBH1, FBXL5, FBXL6, FBXO24, FBXO44, FCHO1, FDPS, FGFRL1, FLNA, FLNB, FMNL1, FN1, FOXF1, FOXP4, FPGS, FPR1, FRAT1, FRAT2, FUT7, FXYD5, G6PC3, GABRA3, GAGE2A, GATD1, GIPC1, GK, GLI1, GLIS1, GNB1, GNLY, GOLGA3, GORASP1, GPATCH8, GPBAR1, GPIHBP1, GPN2, GPRIN2, GRAMD1A, GRAP, GRIA2, GRIA3, GRIA4, GRIK1, GRIK2, GRM4, GSTM5, GTF2H4, GUK1, GVQW3, GYG2, H2AC20, HAPLN3, HDAC5, HDAC6, HECW1, HES4, HES6, HEXD, HIC1, HIVEP1, HMGXB3, HOMER3, HOXA10, HSPA1L, HTR2C, HYAL2, ICAM1, IDS, IFFO1, IFI30, IGFBP7, IGSF9B, IL27, INPP4A, IRAK1, IRS4, ISG15, JADE1, JAKMIP3, JPH4, KANK3, KCNA1, KDM4B, KDM5C, KIF12, KL, KLHL30, KRT6C, LAT, LCLAT1, LCN12, LEMD2, LIMD1, LLGL2, LMBR1L, LMNA, LMTK3, LONP1, LPIN3, LRP4, LRRC10B, LRRC74B, LTBP3, LZTS2, MAGEL2, MAP3K10, MAPKAP1, MARVELD1, MAST2, MATCAP1, MBD6, MCL1, MED22, MEF2D, METTL25B, MGAM, MICAL1, MICALL2, MIIP, MLLT6, MMP15, MMP24, MMP9, MOGS, MUCL3, MYBBP1A, MYD88, MYO15A, NAALADL1, NACAD, NADK, NAGLU, NAPRT, NAT14, NAT9, NBPF11, NCDN, NCSTN, NEIL1, NFATC4, NFIC, NFKB2, NKD2, NLGN2, NLRP3, NOTCH3, NOTCH4, NOVA1, NPEPPS, NSMF, NTM, NUMB, NUP214, NYNRIN, OGG1, ORAI3, ORC5, OSBPL1A, OSGEP, OXER1, OXSR1, PAFAH1B2, PARP10, PATZ1, PCCA, PDCD2, PDCD7, PDE4A, PDLIM2, PEAR1, PGLYRP1, PGR, PITPNM1, PITRM1, PKDCC, PLAGL1, PLCG2, PLCH2, PLXNB1, PLXNB3, PNMA8B, PNMT, POLA2, PPIP5K1, PPM1N, PPP1R15A, PPP1R18, PPP1R37, PRAM1, PRICKLE3, PRKCSH, PRM2, PROK2, PRR29, PRRT3, PRX, PSENEN, PTBP3, PTCRA, PTPN5, PTPRN, PTPRN2, PXN, QPCTL, QSOX1, QSOX2, R3HDM4, RANBP2, RBM12, RBM14, RBM48, REPIN1, RERE, RHBDD2, RICTOR, RIPOR1, RNF222, RNF44, RSBN1L, RTN4, RUNDC1, RUSC1, RXRA, SALL2, SASH1, SCARF1, SCARF2, SCN1B, SCN2A, SCN7A, SCNN1D, SEMA4D, SEMA4G, SEMA6B, SEMA6C, SERPINF2, SH3BP2, SH3BP4, SH3GLB2, SHANK1, SHANK3, SIGLEC14, SIK3, SIPA1, SLAIN1, SLC12A5, SLC13A3, SLC1A5, SLC23A3, SLC31A1, SLC35E1, SLC35E3, SLC38A10, SLC38A6, SLC45A3, SLC49A3, SLC67A1, SLC68A1, SNAPC4, SNF8, SNX11, SON, SORBS3, SOWAHA, SOX8, SP3, SPATA2, SPATA25, SPEG, SPEN, SPRY2, SRRM4, ST3GAL3, STAT2, STK36, STK4, SULT1A1, SYNGAP1, SYNJ2, TAF1C, TANGO6, TAOK2, TAX1BP3, TBC1D10B, TCAP, TCF3, TEKTIP1, TENT5B, TGFB3, TGOLN2, THBS3, THEMIS2, TICAM1, TIGD5, TIPE1, TLCD3B, TLR2, TMED5, TMEM145, TMEM63B, TMEM89, TNFRSF14, TNRC6C, TNXB, TOR1B, TPGS1, TRERF1, TREX2, TRIM41, TRIM46, TRIM55, TRIM65, TRIM66, TRO, TRPV6, TTBK1, TTC13, TTC7A, TTLL3, TUBB4B, TUBGCP6, UBAP1, UBE2D2, UBXN2A, UNC5CL, UNC80, UQCC5, UQCRHL, USP31, USP5, VEZF1, VN1R1, VNN2, VPS18, VSIG10L, VWA3A, VWF, WAS, WASHC1, WDR6, WFIKKN1, WFS1, WIZ, WT1, XKR6, YARS1, ZDHHC8, ZFPM1, ZIC1, ZNF154, ZNF219, ZNF235, ZNF263, ZNF3, ZNF316, ZNF358, ZNF362, ZNF394, ZNF397, ZNF500, ZNF516, ZNF551, ZNF552, ZNF582, ZNF586, ZNF587, ZNF607, ZNF672, ZNF704, ZNF717, ZNF77, ZNF772, ZNF784, ZNF787, ZNF814, ZNF865, ZNF891, ZSWIM6

Column: 41598_2022_18926_MOESM8_ESM.xlsx-Sheet1-Gene
Caption: editing in all three databases were the potential target sites for protein modification (Fig. **1**)  Supplementary Information 8
Genes (2241): AACS, AAK1, AAMDC, AAR2, ABCA13, ABCC5, ABHD14A, ABI1, ABI3BP, ABLIM3, ABRAXAS1, ACAA1, ACACB, ACAD10, ACAD11, ACAT2, ACBD4, ACO2, ACOT13, ACOT8, ACTB, ACTG1, ACTN1, ACVR2A, ACYP2, ADAM20, ADAM32, ADAMTS12, ADAMTS15, ADAMTS2, ADAMTSL4, ADAR, ADARB1, ADCY3, ADCY6, ADCY7, ADD3, ADGRE2, ADGRE3, ADGRF1, ADGRG3, ADH5, ADIRF, ADISSP, ADNP, ADPRHL1, ADRA1A, ADRA2C, ADRM1, ADSL, ADSS1, AEBP1, AFAP1, AFG3L2, AFTPH, AGA, AGAP2, AGAP6, AGBL2, AGO4, AHCTF1, AHNAK, AHNAK2, AHSA1, AIMP2, AK9, AKAP12, AKAP13, AKNA, AKR1C1, AKR1C2, AKR1C4, ALDH1L1, ALDH3B2, ALDH7A1, ALDOC, ALG8, ALKBH5, ALPP, AMD1, AMOT, AMY2B, ANAPC7, ANKDD1A, ANKH, ANKHD1-EIF4EBP3, ANKLE1, ANKRD13D, ANKRD26, ANKRD36, ANKRD37, ANKS3, ANO6, ANP32B, ANXA1, ANXA2R, AOAH, AP1G2, AP1S3, AP4M1, AP4S1, APOH, APPL2, ARCN1, ARF4, ARG2, ARGLU1, ARHGAP12, ARHGAP23, ARHGAP30, ARHGAP33, ARHGAP8, ARHGAP9, ARHGEF2, ARHGEF37, ARID1A, ARID1B, ARID4A, ARID5B, ARIH1, ARK2N, ARL1, ARL14EP, ARL6IP4, ARL6IP6, ARMCX2, ARMCX3, ARPC5, ARRB1, ARSD, ASB8, ASCC1, ASF1A, ASIC1, ASNS, ASTE1, ATAD2, ATAD2B, ATAD3A, ATAD3B, ATG10, ATG2B, ATL1, ATN1, ATOSA, ATP2A1, ATP5MJ, ATP8B3, ATP9B, ATR, ATRN, ATXN3, AVPI1, AZI2, AZIN1, B3GALNT2, B3GALT2, B3GAT2, B3GAT3, BAG5, BAHCC1, BAP1, BBIP1, BBS2, BBS7, BBS9, BCAS4, BCL2L14, BCL2L2-PABPN1, BCL7B, BCL9, BCR, BEAN1, BECN1, BEND2, BEST1, BHLHE40, BHLHE41, BIRC5, BLCAP, BNIP2, BORCS8, BPHL, BPTF, BRD10, BRD9, BROX, BRSK2, BSG, BTBD1, BTBD10, BTBD2, BTBD3, BTBD9, BTG1, BTG3, BTN3A2, C10orf88, C11orf58, C11orf96, C15orf40, C16orf86, C16orf89, C19orf25, C1QC, C1QL1, C1RL, C1S, C1orf21, C20orf203, C21orf58, C22orf39, C22orf42, C2CD2, C3AR1, C3orf52, C6orf132, C6orf52, C6orf62, C9orf85, CA5A, CABP1, CACNA1D, CACNA1G, CACNG8, CADPS, CALM2, CAMKK2, CAMKMT, CAMSAP1, CANX, CAP1, CAPN2, CARD6, CASKIN2, CASP1, CASP2, CASP7, CASP8, CAST, CAV2, CAVIN1, CAVIN3, CC2D2A, CCDC110, CCDC175, CCDC180, CCDC183, CCDC197, CCDC198, CCDC30, CCDC40, CCDC57, CCDC66, CCDC80, CCDC85A, CCDC88A, CCDC9B, CCN1, CCN2, CCND2, CCNDBP1, CCNH, CCNI, CCNJL, CCNK, CCNL1, CCNL2, CCNYL1, CCR4, CCRL2, CCT2, CCT6A, CD163, CD55, CD59, CD6, CD72, CDC42EP1, CDC50A, CDC50B, CDC5L, CDH1, CDH12, CDIN1, CDK11A, CDK11B, CDK13, CDK4, CDK5R1, CDK5RAP1, CDKL1, CDKN1B, CDKN2AIP, CDRT15L2, CDYL, CEACAM1, CEACAM5, CEBPZ, CEBPZOS, CELSR2, CENPI, CENPK, CENPL, CEP104, CEP192, CEP20, CEP290, CEP295, CEP57, CEP63, CEP68, CEP89, CEPT1, CERS2, CFAP36, CFAP97, CFH, CFHR2, CFLAR, CGA, CHCHD4, CHD3, CHEK2, CHERP, CHFR, CHID1, CHMP1B, CHN1, CHTOP, CIBAR1, CIC, CIITA, CIMAP1B, CIRBP, CIROP, CIZ1, CKAP5, CKB, CKMT2, CLCN3, CLDN9, CLIC6, CLK1, CLK3, CLMN, CLN3, CLN5, CLPS, CLSPN, CLTC, CLUL1, CMC2, CMTM6, CNN2, CNN3, CNNM1, CNOT1, CNOT11, CNOT12, CNOT9, CNTN6, COA5, COA8, COG1, COG3, COL18A1, COPA, COPB2, COPS4, COPS7B, COPZ1, COQ2, COQ8B, CORO6, COX15, COX20, CP, CPAMD8, CPPED1, CPQ, CPSF1, CPSF2, CPSF6, CRB2, CRBN, CREB1, CREBRF, CRELD2, CRISP2, CRLS1, CROCC, CRYBG3, CRYZL1, CSAD, CSDE1, CSE1L, CSGALNACT1, CSMD1, CSNK1A1, CSNK2A1, CSPP1, CSTF3, CTCFL, CTNNA3, CTNNB1, CTNNBL1, CTSA, CTSB, CTSC, CTU2, CUL7, CX3CL1, CXCR4, CXorf65, CYB561D1, CYBB, CYFIP2, CYP11B1, CYP2R1, CYP3A43, CYREN, CYTH2, CYTIP, DACH1, DACT3, DALRD3, DAND5, DAPL1, DBI, DBN1, DBNDD2, DCAF11, DCAF16, DCAF8L2, DCK, DCLRE1C, DCN, DCUN1D5, DDIAS, DDIT3, DDIT4, DDX24, DDX39A, DDX3X, DDX42, DDX5, DECR2, DENND4C, DENND5B, DENR, DEPP1, DERL2, DFFB, DGKA, DGKZ, DHDDS, DHPS, DHRS4L2, DHX32, DIMT1, DIS3L, DISC1, DLD, DLG1, DLG5, DMAC2L, DMKN, DMTF1, DNAAF10, DNAH12, DNAH2, DNAH6, DNAI1, DNAJA1, DNAJA4, DNAJB5, DNAJC2, DNAJC3, DNAJC7, DNHD1, DNM1, DNMT1, DNTTIP1, DOK1, DOK4, DONSON, DOP1A, DPH1, DPH3, DPM1, DPP7, DRAM2, DRC8, DRG1, DSTN, DTD1, DTHD1, DTX2, DUOX2, DUOXA1, DUOXA2, DUS1L, DUSP11, DUSP14, DUSP16, DUSP6, DUT, DVL1, DYNC1H1, DYNC1I1, DYNC1LI1, DYNLT3, DYRK3, EBPL, ECD, ECH1, ECHDC1, ECSIT, EDC3, EEF1A1, EEF1AKMT2, EFCAB5, EFEMP2, EFHB, EFHC1, EGFR, EGLN1, EHBP1L1, EID1, EIF1, EIF2AK2, EIF2AK4, EIF2B4, EIF2S3B, EIF3J, EIF4E, EIF4G3, EIF5B, ELAC2, ELMOD3, ELOF1, ELOVL5, ELP2, ELP4, EMC3, EMC4, EMC6, EMILIN2, EMP3, EMSY, EMX2, ENO2, ENO4, ENSA, ENY2, EOGT, EPB41L1, EPB41L4A, EPB41L5, EPN2, EPS8L2, ERAP1, ERBIN, ERCC1, ERMARD, ERMN, ERO1B, ERP44, ERRFI1, ESAM, ESCO1, ETAA1, ETFB, ETFDH, EXOC5, EXOSC9, FAAP20, FADS2, FAH, FAHD1, FAM120A, FAM120B, FAM124B, FAM13A, FAM13C, FAM169A, FAM170A, FAM177A1, FAM181B, FAM193A, FAM227B, FAM3A, FAM53C, FAM76A, FAM78A, FANCA, FANCL, FARP1, FASN, FASTKD4, FBF1, FBH1, FBLIM1, FBLN5, FBXL17, FBXO11, FBXO16, FBXO36, FCER1G, FCHO2, FDFT1, FDPS, FEM1B, FER1L5, FGA, FGF10, FGFBP2, FGL2, FHAD1, FHIP2B, FHOD1, FILIP1L, FIS1, FKBP11, FKBP15, FKBPL, FLG, FLG2, FLII, FLNA, FLNB, FLOT1, FMN2, FMO5, FN1, FNDC3B, FOS, FOXN2, FOXRED2, FPGS, FPR2, FRG1, FRMD3, FRMD4A, FRRS1, FTH1, FTL, FTO, FUT8, FZD4, FZR1, G6PC3, GABRA3, GADL1, GALNT18, GALT, GAMT, GANAB, GARIN4, GAS2, GAS6, GASK1B, GATA6, GBA1, GBA2, GBGT1, GCA, GCFC2, GCNA, GDPD1, GDPD2, GEMIN4, GEMIN6, GFM2, GFOD2, GH1, GIGYF1, GIGYF2, GIMAP5, GIMAP7, GINS3, GIPC1, GIPC3, GIPR, GIT2, GJB4, GLA, GLB1L, GLI1, GLIPR1, GLIS2, GLOD4, GLT8D1, GLT8D2, GLUD2, GNA12, GNA13, GNAS, GNG11, GNG5, GNL3, GNPDA1, GNPDA2, GNPNAT1, GNPTG, GOLGA3, GOLGB1, GOLM1, GOSR2, GP2, GP6, GPATCH4, GPATCH8, GPBP1, GPBP1L1, GPER1, GPM6B, GPN2, GPR107, GPR15, GPRASP1, GPRIN2, GPX3, GRIA2, GRIA3, GRIA4, GRIK1, GRIK2, GRIN1, GRM1, GRM4, GRPEL2, GRWD1, GSDMD, GSK3B, GSPT2, GSTCD, GSTM5, GSTP1, GTF2H5, GTF2I, GTF2IRD2, GTF2IRD2B, GTF3A, GTPBP8, GUF1, GVQW3, GYG2, H1-10, H2AC20, H2AC21, H2AJ, H2BC21, H3C3, H4C8, HACD1, HACD3, HAGHL, HAPLN3, HAUS2, HAUS3, HAUS4, HBP1, HCFC1R1, HDLBP, HECTD1, HENMT1, HERC2, HERC4, HEXA, HEXB, HEXD, HEXIM1, HEY1, HGF, HIF1A, HIF3A, HIGD2A, HIVEP1, HK2, HLA-B, HLA-G, HLTF, HLX, HMCN1, HMGA2, HMOX2, HNRNPA0, HNRNPC, HNRNPH3, HNRNPK, HOATZ, HOXA3, HOXB2, HSD11B1L, HSD17B11, HSD17B4, HSD17B7, HSP90AA1, HSP90AB1, HSP90B1, HSPA1L, HSPA5, HSPA9, HSPD1, HSPE1, HTR1B, HTR2B, HTR2C, HTR4, HTRA2, IARS1, ICAM4, ID2, IDH3B, IDS, IFFO1, IFI30, IFITM2, IFITM3, IFNA2, IFNAR1, IFNAR2, IFNGR2, IFT122, IFT172, IFT20, IFT25, IFT81, IGFBP3, IGFBP7, IGFN1, IGLL5, IGSF8, IL12RB1, IL13RA1, IL16, IL18BP, IL1R1, IL24, IL6R, ILF3, ILK, IMMT, IMP3, IMPDH1, IMPDH2, INHBA, INO80B, INO80C, INSL3, INTS11, INTS4, INTS5, INTS6, INVS, IPO7, IPPK, IQANK1, IQCC, IQGAP2, IRAK1, IRF2BP2, IRF3, IRF7, IRF9, IRX6, ISCA1, ISY1, ITCH, ITGAX, ITGB3BP, ITGB4, ITIH3, ITPK1, IVNS1ABP, IWS1, IZUMO2, JAG1, JAM2, JARID2, JCHAIN, JDP2, JMJD6, JMY, JPH3, JUN, JUND, KANK3, KATNA1, KCNA1, KCNK12, KCNK17, KCNMA1, KCNMB4, KCNN2, KCNQ5, KCNRG, KCNT2, KCTD1, KCTD13, KCTD17, KDM1A, KDM2B, KDM3B, KDM5B, KDM5D, KHDRBS1, KIAA0586, KIAA1549L, KIAA1586, KIF13A, KIF1A, KIF1B, KIF22, KIF4B, KIFBP, KIR2DL1, KL, KLC2, KLF18, KLF9, KLHDC2, KLHL12, KLHL2, KLHL26, KLHL29, KLRC3, KMO, KMT2B, KMT2E, KNL1, KPNB1, KRABD3, KRABD4, KRI1, KRR1, KRT1, KRT10, KRT13, KRT18, KRT5, KRT81, KRT83, KRT86, KRTAP4-5, L2HGDH, LAMA4, LAMB1, LAMB4, LAT, LCORL, LDHA, LEMD2, LEPR, LGALS1, LGALS3, LGI2, LGI3, LHCGR, LIFR, LILRA6, LIMD1, LIN7B, LITAF, LMAN2, LMNA, LMTK2, LNPK, LNX1, LOC102724971, LOXL2, LOXL3, LPAR6, LPIN2, LRIG1, LRP8, LRPAP1, LRPPRC, LRRC24, LRRC37A, LRRC37A2, LRRC37A3, LRRC39, LRRC47, LRRC59, LRRD1, LSM12, LTBP3, LTC4S, LUC7L3, LVRN, LYPD1, LYRM4, LYSMD3, LYST, MAD2L1BP, MAEA, MAEL, MAGEB10, MAGEL2, MAGI2, MAGI3, MAP1A, MAP1B, MAP3K7CL, MAP4K1, MAP4K3, MAP4K4, MAP4K5, MAPK8IP3, MAT2A, MAZ, MCF2L2, MCL1, MCM3AP, MCM4, MCM7, MCM8, MCM9, MCRIP1, MCU, MCUB, MDM2, ME2, MECOM, MED21, MED9, MEGF10, MEI1, MELTF, MERTK, METTL16, METTL17, METTL25B, METTL3, METTL5, METTL6, MEX3B, MFN1, MFSD12, MGA, MGP, MIA2, MIA3, MICAL1, MICAL3, MICALL2, MIER1, MIGA1, MIIP, MIS18BP1, MKNK1, MKRN1, MLF1, MLLT10, MMADHC, MME, MMP25, MNMIP1, MON1A, MOV10, MPG, MPHOSPH10, MPHOSPH8, MPP1, MPRIP, MPST, MRFAP1, MRNIP, MRPL10, MRPL23, MRPL35, MRPL37, MRPL42, MRPS22, MRPS25, MRPS28, MSANTD2, MSH6, MSL1, MST1, MT1G, MTERF2, MTFR1L, MTHFD1L, MTHFD2, MTIF3, MTMR10, MTMR2, MTO1, MTRF1, MUC1, MUC12, MUC16, MUC20, MUC4, MUC6, MVK, MX1, MYB, MYBBP1A, MYCBP2, MYCBPAP, MYH1, MYH11, MYH14, MYH4, MYH6, MYH7, MYH9, MYLK, MYNN, MYO1D, MYO1F, MYO5A, MYO9A, MYOC, MYOF, MYOZ1, MZF1, MZT2B, NAA10, NAA15, NAA20, NACAD, NADK, NAE1, NARF, NASP, NAT14, NAV1, NBEAL2, NBPF1, NCAPG2, NCBP1, NCBP2, NCBP2AS2, NCOA4, NCSTN, NDST2, NDUFA11, NDUFA13, NDUFA3, NDUFA6, NDUFAF4, NDUFB4, NDUFS3, NEDD8-MDP1, NEDD9, NEFL, NEFM, NEIL1, NEK2, NEK4, NEK5, NELFCD, NEMF, NES, NEU3, NEUROG2, NFIX, NFKBIZ, NFS1, NHERF4, NICN1, NID2, NIPAL2, NIPAL3, NIPBL, NIPSNAP3A, NKAPD1, NKIRAS2, NLRP1, NMD3, NME4, NME7, NMNAT1, NOB1, NOL7, NOP14, NOP2, NOP56, NOPCHAP1, NOS3, NOVA1, NOX4, NPC1L1, NPIPA1, NPIPB11, NPIPB13, NPIPB15, NPIPB2, NPIPB3, NPIPB4, NPIPB5, NPIPB6, NPIPB7, NPIPB8, NPIPB9, NPR2, NR2F1, NR2F2, NR3C1, NRAP, NRDC, NRP1, NSA2, NSD1, NSDHL, NSMCE3, NSMCE4A, NSMF, NSRP1, NSUN5, NTAQ1, NTMT1, NUB1, NUDCD1, NUDT13, NUDT6, NUMB, NUP153, NUP42, NUP88, NUP93, NVL, NXNL2, OAZ1, OBI1, OBSCN, ODF2, OLAH, OLFM2, OLR1, OMG, OR2AG2, OR2B6, OR51I1, OS9, OSBPL9, OSGEP, OSTC, OXSM, P4HTM, PABIR3, PABPC1, PABPC3, PACRG, PACS2, PADI4, PAF1, PAIP2B, PAK1IP1, PALLD, PALM2AKAP2, PALMD, PALS1, PAM16, PAPSS1, PARN, PARP8, PATJ, PAXBP1, PCBD1, PCBP1, PCCA, PCCB, PCDH7, PCDHA6, PCDHB2, PCF11, PCGF2, PCMTD2, PCNT, PCOLCE, PCSK7, PDCD7, PDE4DIP, PDE8B, PDHA1, PDHB, PDIA6, PDLIM5, PDP1, PDXK, PDZD4, PDZD7, PEX1, PEX6, PEX7, PFDN2, PFDN5, PFN2, PGAP6, PGCKA1, PGK1, PGM1, PGM3, PHC3, PHF10, PHF12, PHIP, PHKG1, PHLDA3, PHTF1, PHYHIP, PHYHIPL, PID1, PIGC, PIGF, PIGH, PIGP, PIK3C3, PIK3R3, PILRB, PINK1, PIR, PITRM1, PKD1, PKDREJ, PKIG, PKP3, PLA2G6, PLCD4, PLCH2, PLEC, PLEKHA2, PLEKHM1, PLEKHM2, PLIN4, PLK2, PLPP1, PLS3, PLTP, PLXND1, PMPCB, PMS1, PNMT, PNRC1, PODXL, POLA2, POLDIP3, POLE4, POLR1C, POLR2B, POLR2J3, POLR2L, POLR3G, POR, POTEI, PPIA, PPIB, PPID, PPIL3, PPIP5K1, PPM1K, PPP1R14D, PPP1R16A, PPP1R1A, PPP1R21, PPP1R35, PPP2R1A, PPP2R5D, PPP3R1, PPP4R2, PPT1, PPWD1, PRAC1, PRH1, PRIMPOL, PRKAR2A, PRKCQ, PRKCSH, PRKCZ, PRKD1, PRKD3, PRKG1, PRMT9, PROSER3, PROX1, PRPF39, PRR16, PRRC2C, PRRG1, PRSS1, PRSS3, PRUNE1, PRUNE2, PSIP1, PSMA3, PSMA6, PSMB10, PSMB4, PSMB7, PSMC4, PSMC5, PSMD2, PSMD6, PSMD7, PSMD8, PSME2, PTGDS, PTGER3, PTGES2, PTGIR, PTGR2, PTK2, PTOV1, PTPRN2, PTPRZ1, PUF60, PUS1, PXN, PXYLP1, QSOX1, R3HDM4, RAB23, RAB28, RAB2B, RAB43, RAB5IF, RABAC1, RABEPK, RABL6, RACK1, RAD1, RAD23A, RAD51, RAD51AP2, RAD51B, RALGPS1, RAN, RANBP2, RANBP9, RARA, RARB, RARRES2, RARS1, RASA1, RASGEF1C, RASSF4, RAVER2, RBAK, RBIS, RBL2, RBM3, RBM4, RBMS2, RBP1, RBX1, RCN1, RDH11, RECQL, REG3G, REL, RELL2, RETNLB, REV1, REV3L, RFC4, RFPL2, RFX7, RGL4, RGS3, RGS4, RGS5, RHOA, RHOC, RHOXF1, RIC3, RICTOR, RIN3, RIPK2, RIPOR1, RMC1, RMDN1, RMND5B, RMP64, RNASEH2B, RNASET2, RNF103, RNF11, RNF114, RNF128, RNF135, RNF141, RNF19A, RNF217, RNF220, RNFT2, RPE, RPEL1, RPF1, RPGRIP1L, RPL10A, RPL14, RPL15, RPL23, RPL23A, RPL24, RPL29, RPL32, RPL36, RPL37, RPL37A, RPL4, RPL7A, RPLP1, RPP30, RPP38, RPP40, RPS11, RPS12, RPS14, RPS15A, RPS18, RPS23, RPS27A, RPS3A, RPS4X, RPS5, RPS6, RPS7, RPS8, RPS9, RSL24D1, RSRP1, RTBDN, RTEL1, RTL8A, RTL8B, RTL8C, RTRAF, RUFY1, RUFY2, RUVBL2, S100A1, S100A7, S100B, S100P, S1PR1, SAA2, SACS, SAFB, SAP30, SARDH, SBF2, SBSN, SCGB2A2, SCIMP, SCLT1, SCN1B, SCN2A, SCYGR3, SCYGR4, SCYL1, SDE2, SDHAF2, SDHD, SDR39U1, SEC13, SEC24B, SEC61G, SELL, SENP7, SEPHS1, SERF1A, SERF2, SERP2, SERPINA3, SERPINB6, SERPINF1, SESN1, SETMAR, SF3A3, SF3B2, SFRP4, SGCE, SGK3, SH3BGRL3, SH3BP2, SH3PXD2A, SH3RF3, SH3TC1, SHMT2, SHOX2, SHQ1, SIAH1, SIK2, SIMC1, SIPA1L1, SIRAL1, SIX5, SKI, SLC12A1, SLC12A5, SLC16A5, SLC19A3, SLC22A10, SLC22A8, SLC22A9, SLC25A14, SLC25A5, SLC25A51, SLC26A2, SLC2A14, SLC30A5, SLC30A6, SLC35A3, SLC35B1, SLC35E3, SLC38A12, SLC38A6, SLC39A11, SLC39A14, SLC3A1, SLC3A2, SLC40A1, SLC43A3, SLC46A3, SLC47A1, SLC4A1, SLC4A1AP, SLC4A8, SLC66A3, SLC67A1, SLC68A1, SLC7A13, SLC7A6OS, SLC9A4, SLC9A6, SLCO4C1, SLF2, SLFN12L, SLIT2, SMAP1, SMARCA1, SMARCAD1, SMARCD3, SMC4, SMCR8, SMG1, SMG8, SMIM10L1, SMIM18, SMIM26, SMN2, SMTN, SMURF1, SNAP23, SNAP47, SNAPC3, SNED1, SNRNP200, SNRPF, SNTB1, SNX1, SNX10, SNX11, SNX12, SNX13, SNX14, SNX21, SNX25, SNX29, SOBP, SOD1, SON, SORBS1, SOS1, SOX13, SPAG7, SPAG8, SPARCL1, SPATA21, SPATA31H1, SPECC1L, SPEG, SPG11, SPHKAP, SPICE1, SPON2, SPRY2, SPRYD3, SPSB3, SPTAN1, SREK1, SRP19, SRP54, SRP9, SRPK3, SRR, SRSF1, SRSF2, SRSF9, SRXN1, SS18L1, SSB, SSH1, SSH2, SSR1, SSR4, SSX2IP, ST3GAL3, ST3GAL5, ST6GAL2, ST6GALNAC4, ST8SIA3, STAMBP, STAP2, STARD6, STEEP1, STK17A, STK36, STOM, STRAP, STRN4, STUB1, STXBP1, STXBP2, STYXL1, SUCLG1, SUGT1, SULT1A1, SULT1A2, SULT1C2, SUMF2, SUMO1, SUMO3, SUN3, SUPT20H, SUPT4H1, SUSD5, SUZ12, SVEP1, SYCP2, SYNC, SYNE3, SYNM, SYNPO2, SYNRG, SYPL1, SYT14, SYTL2, SZT2, TACC1, TAF11, TAF11L2, TAF1L, TAF5L, TAF6L, TAF8, TAF9B, TAGLN, TANC1, TAOK2, TAPBP, TAS2R46, TASOR, TASOR2, TATDN2, TAX1BP3, TBC1D17, TBC1D8, TBCA, TBCB, TBCC, TBP, TBXA2R, TCAF2, TCEA3, TCEAL1, TCEAL2, TCEAL4, TCEANC, TCEANC2, TCF20, TCF25, TCF3, TCF4, TCIM, TCP1, TCTN1, TEFM, TEP1, TERF2IP, TET1, TEX11, TEX30, TFAP2A, TFIP11, THAP6, THBS1, THBS2, THBS3, THEMIS, THG1L, THOC1, THRA, THUMPD2, TIE1, TIGD1, TIGD7, TIMMDC1, TINCR, TKT, TLE1, TLE2, TLE3, TLN2, TM4SF19, TM6SF1, TMC5, TMCO1, TMED10, TMED5, TMEM126A, TMEM130, TMEM132A, TMEM140, TMEM14B, TMEM179, TMEM18, TMEM192, TMEM217, TMEM230, TMEM254, TMEM263, TMEM43, TMEM63B, TMEM67, TMEM69, TMEM80, TMOD2, TMPRSS3, TMSB4X, TMT1B, TMX2, TNFAIP3, TNFRSF10C, TNFRSF14, TNFRSF1A, TNFSF13B, TNS2, TOMM40, TOMM7, TOMM70, TOP2B, TOP6BL, TOR1A, TOR1B, TP53, TP53AIP1, TPCN1, TPM4, TPRKB, TPRN, TPX2, TRABD, TRAK2, TRHDE, TRIB1, TRIM13, TRIM2, TRIM28, TRIM46, TRIM5, TRIM52, TRIM54, TRIM6-TRIM34, TRIM61, TRIM65, TRIM8, TRIOBP, TRIP10, TRMT13, TRMT2A, TRMT2B, TRMT5, TRNT1, TRO, TROAP, TRPV3, TSC22D1, TSC22D2, TSEN15, TSFM, TSLIG3C, TSN, TSPAN16, TSPYL1, TSPYL2, TSR2, TSTD2, TTC14, TTC21A, TTC22, TTC3, TTC7A, TTF1, TTLL3, TTLL7, TTN, TTR, TUBA1A, TUBA1B, TUBA4A, TUBB3, TUBB4A, TUBGCP2, TUBGCP4, TUBGCP6, TVP23C, TXNDC2, TXNIP, TYMS, TZMP1, UBA1, UBA3, UBA52, UBC, UBE2D2, UBE2E1, UBE2J2, UBE2N, UBE2QL1, UBE3A, UBE3D, UBN1, UBQLN2, UBR1, UBR2, UBR3, UBR4, UBXN2A, UEVLD, UFM1, UFSP2, UGP2, ULK1, UMPS, UNC80, UNKL, UPK1A, UPP2, UQCRHL, URGCP, USF2, USP14, USP16, USP19, USP27X, USP31, USP34, USP4, USP47, USP6NL, UTP14C, UTY, UVSSA, VAPA, VAV1, VCL, VGF, VIM, VIRMA, VKORC1, VN1R1, VNN2, VPS13D, VPS26B, VPS26C, VPS33A, VPS36, VPS37B, VPS41, VPS45, VPS4A, VPS53, VPS54, VPS8, VRK2, VSTM1, VSTM2B, VTA1, VWA3A, VWF, VXN, WARS2, WASHC4, WDPCP, WDR1, WDR20, WDR26, WDR27, WDR35, WDR41, WDR59, WDR6, WDR73, WDR76, WNK1, WNT9B, WWTR1, XCL1, XIRP2, XKR6, XPNPEP3, XPO1, XPO6, XRCC5, XXYLT1, XYLB, XYLT1, XYLT2, YAP1, YIF1B, ZBED4, ZBED6, ZBTB21, ZBTB35, ZBTB44, ZBTB45, ZBTB49, ZC3H18, ZCCHC10, ZCCHC24, ZDHHC11, ZDHHC20, ZEB2, ZFAND2B, ZFHX4, ZFP28, ZFP3, ZFP30, ZFP36, ZFP37, ZFP64, ZFPM1, ZFX, ZIC1, ZIC2, ZIC5, ZKSCAN1, ZKSCAN5, ZKSCAN7, ZMAT1, ZMYM1, ZMYND19, ZNF10, ZNF100, ZNF101, ZNF107, ZNF117, ZNF12, ZNF124, ZNF132, ZNF134, ZNF136, ZNF138, ZNF14, ZNF140, ZNF141, ZNF154, ZNF155, ZNF169, ZNF177, ZNF180, ZNF181, ZNF184, ZNF189, ZNF195, ZNF20, ZNF215, ZNF219, ZNF221, ZNF224, ZNF225, ZNF227, ZNF23, ZNF230, ZNF232, ZNF233, ZNF235, ZNF24, ZNF248, ZNF25, ZNF250, ZNF257, ZNF26, ZNF267, ZNF268, ZNF28, ZNF283, ZNF284, ZNF292, ZNF3, ZNF30, ZNF334, ZNF337, ZNF34, ZNF343, ZNF347, ZNF35, ZNF350, ZNF358, ZNF362, ZNF365, ZNF382, ZNF394, ZNF397, ZNF404, ZNF410, ZNF415, ZNF417, ZNF418, ZNF419, ZNF420, ZNF426, ZNF428, ZNF429, ZNF43, ZNF431, ZNF432, ZNF441, ZNF45, ZNF451, ZNF468, ZNF470, ZNF484, ZNF486, ZNF493, ZNF502, ZNF506, ZNF510, ZNF519, ZNF521, ZNF525, ZNF527, ZNF529, ZNF530, ZNF534, ZNF543, ZNF544, ZNF546, ZNF548, ZNF551, ZNF552, ZNF554, ZNF555, ZNF558, ZNF559, ZNF563, ZNF567, ZNF568, ZNF57, ZNF573, ZNF575, ZNF582, ZNF583, ZNF584, ZNF585A, ZNF586, ZNF587, ZNF587B, ZNF595, ZNF600, ZNF605, ZNF607, ZNF610, ZNF611, ZNF613, ZNF614, ZNF616, ZNF621, ZNF624, ZNF626, ZNF630, ZNF646, ZNF66, ZNF667, ZNF669, ZNF674, ZNF675, ZNF677, ZNF680, ZNF684, ZNF696, ZNF7, ZNF701, ZNF708, ZNF714, ZNF721, ZNF726, ZNF728, ZNF732, ZNF738, ZNF749, ZNF75A, ZNF761, ZNF766, ZNF768, ZNF77, ZNF771, ZNF772, ZNF773, ZNF780B, ZNF785, ZNF792, ZNF793, ZNF799, ZNF808, ZNF813, ZNF814, ZNF816, ZNF823, ZNF829, ZNF83, ZNF84, ZNF843, ZNF85, ZNF875, ZNF879, ZNF880, ZNF891, ZNF91, ZNF93, ZNHIT3, ZRANB1, ZRSR2, ZSCAN12, ZSCAN2, ZSCAN30, ZSCAN31, ZSCAN32, ZSCAN5A, ZSCAN5B, ZSWIM7, ZYX
